Paper: PMC4879186
Gene lists read by software from the paper's tables and supplementary files (Rummagene). Names were converted to human gene symbols, whatever the organism studied; row order is not kept.

Column: mp201645x9.xls-College_degree-Unnamed_1
Caption: Click here for additional data file
Genes (7): TET2, GBX2, ASB18, IP6K3, PIK3C2B, ITPR3, UQCC2

Column: mp201645x9.xls-Years_of_Education-Unnamed_1
Caption: Click here for additional data file
Genes (16): IP6K3, HMGN4, APEH, STK24, BTN1A1, ASB18, SH2B1, C10orf88, ATP2A1, ATXN2L, NICN1, RNF123, BSN, GBX2, TUFM, MST1

Column: mp201645x8.xls-Alzheimer_s_disease-Unnamed_3
Caption: Click here for additional data file
Genes (19): PICALM, CLU, CD2AP, MEF2C, CELF1, ZCWPW1, BIN1, FERMT2, CD33, PTK2B, EPHA1, NME8, CR1, DSG2, MS4A6A, SORL1, CASS4, ABCA7, INPP5D

Column: mp201645x10.xls-Sheet1-Unnamed_1
Caption: Click here for additional data file
Genes (27): MTF2, MLLT10, TET2, IP6K2, QRICH1, SMARCA2, RAD54L2, CELF2, NIPBL, MEF2C, PRRC2C, MDM4, KMT5A, RHOA, PCM1, NPEPPS, GBF1, FOXO6, GPHN, H2AZ2, CBX1, JMJD1C, ATXN2L, ZBTB20, CEP57L1, VCPIP1, RBM5
